Paper: PMC4364617
Gene lists read by software from the paper's tables and supplementary files (Rummagene). Names were converted to human gene symbols, whatever the organism studied; row order is not kept.

Column: pone.0118009.s001.xlsx-Feuil1-Subject_number
Caption: phonological and reading skills (ECLA-16+). They obtained scores within normal ranges on all tests (**S1 Table**)  Results of preliminary screening tests for all participants.(XLSX)  Click here for additional data file
Genes (13): RPS16, RPS17, RPS18, RPS19, RPS20, RPS21, RPS23, RPS24, RPS25, RPS26, RPS27, RPS28, RPS29
